Paper: PMC12644561
Gene lists read by software from the paper's tables and supplementary files (Rummagene). Names were converted to human gene symbols, whatever the organism studied; row order is not kept.

Column: 41698_2025_1164_MOESM2_ESM.xlsx-Sheet1-Supplementary_Table_1_Differentially_unregulated_genes_in_HPVon_cells_in_HMSC_tumor
Genes (250): MYC INSIG1 FDPS HSPB8 COPS6 LYPLA2 FLII BABAM2 NF2 KRT18 CAV1 TSC2 PMVK KLF10 RBM17 PSMA5 SYF2 IK RBM8A RNASEH2A UBE2L3 BHLHE40 ELAVL1 MTHFD1 SNRPC GPC4 ELOVL1 DLX5 AXL LASP1 ATAD2 USP4 CLIC4 NUCB2 RAB18 PSMB1 SEC23B MGME1 SNRPA1 CAD FDFT1 RASSF1 ATP6V0B EZR PLAUR THOC6 SHKBP1 NUDCD3 MTHFD2 PREB CCT5 PSMB4 MYB SHARPIN COLGALT1 GTF2I POLD2 SYPL1 EIF4E2 MTX2 FHL2 CTNNAL1 PDCD6 TRAPPC3 GPN1 NDUFB8 SF3A3 UBXN11 MRPL21 GLOD4 PLEKHJ1 ASL PHB1 ADNP CAPG PHF5A TPD52 PLXDC2 MCM5 HELLS TYMS KRT16 EMC2 YES1 UBE2T UFD1 FEN1 MED15 TIMMDC1 BUB3 SLBP IFITM1 NDUFS7 COG4 PSMD4 KNTC1 PDIA6 MBD4 TCF19 LRRCC1 PCNT ATXN10 PSME2 CNOT7 SERINC3 TAOK3 MPPED2 AOPEP CPNE3 PNRC2 STRAP CNPPD1 CCT7 RAB1A ARF6 NUBP2 MRPS6 POLR2L TPI1 MCOLN1 TMEM165 NRP2 TMPO LSM5 SDC2 STAT2 IFT52 DNAJC8 TTC39A USP39 RAD23A TES KRCC1 SMARCA5 VAMP3 NOP10 MRE11 NARS1 GSDMD POP7 SDHB UQCRQ DNAJB6 MCM6 TBCB CDK4 CDC42EP3 ANLN SEH1L MT1E TUBA1C EDIL3 TPGS2 DDB1 GFM1 IGSF9 SDHA LMAN1 KLHDC3 RFC3 CAVIN1 H2AZ1 MSH6 MRPS9 TCERG1 STAG3 SELENOT TPP1 TPM3 PHLDB1 SMC3 TMX1 KRT5 ETS2 SSRP1 PRDX5 PACSIN2 UBE2I JUP FARSA BABAM1 EWSR1 NUTF2 LOX MAEA AKR1B1 RANGAP1 GPBP1L1 GRB2 AAMP CXCR4 CRTAP CDKN1A SNRPD1 MYDGF MRPL20 XRCC5 BTG2 CDCA7 DCTPP1 DDX1 OAT JAG1 SNRPG PRELID3B BRIX1 SPIDR CKB EZH2 VPS4B METTL26 DTYMK MVB12A ATP5IF1 SCAP OBP2B RAB11FIP1 FZD6 IFT122 CCT3 GINS2 BZW2 ECH1 CAVIN3 NEFH TXN ILK EIF2A TUBB6 MCM4 GUSB LNPK NME1 BTF3L4 ATP6V1H LPAR2 VCL DCTN2 MCM3 SLC35F5 SMC5 KIF22 POMP RTL10 HADHA HDAC2 PES1 PBRM1 LAMTOR1 TIMM13

Column: 41698_2025_1164_MOESM4_ESM.xlsx-Sheet1-Supplementary_Table_3_Differentially_unregulated_genes_in_HPVon_cells_in_OPSCC_tumor
Genes (11): DST MARCO SPOCK2 SPIB SERTAD1 BCL2A1 KRT15 ALDH3A1 VIM IGFBP2 FBL
